Source: Rummagene, which extracts columns of genes from supplementary tables. Genes are given as human symbols even where the study used another organism, and not in the table's order.

Genes (10): C3, C4A, CLU, CR1, CRP, IL10, IL1B, IL2, IL4, IL6
Column: bmb-53-010.nxml--Biomarker_blood
Caption: anti-inflammatory cytokines, intestinal cytokines, peripheral immune cells, and complement cascade-related molecules (Fig. 1 and **Table 1**)  Altered levels of candidate biomarkersIL-1IL-6TNF-αIL-12IL-4IL-10LymphocyteMonocyteCLUCR1C3C4CRPBiomarker (intestine)IL-2IFN-γG-CSFGM-CSFLy6C+ monocyte

Paper: PMC6999828
